Paper: PMC2892297
Gene lists read by software from the paper's tables and supplementary files (Rummagene). Names were converted to human gene symbols, whatever the organism studied; row order is not kept.

Column: ijbsv06p0333.nxml--Gene_symbol
Caption: As shown in Table **1**  Annotation of known gene sequences in water buffaloABCG2ACTA2ACTBACTC1AKR1C4AMELXAMELYANGPT1ANGPT2ART4BMP15BOP1BPIBTN1A1BULA-A**BULA-DIB**BULA-DQA**BULA-DQA1**BULA-DQA2**BULA-DQB**BULA-DRA**BULA-DRB**BULA-DRB1**BULA-DRB3**BULA-DYA**BYS1**CAPN1CAPN2CASTCATHL@**CATSPER1CCL3CCNB2CCT8CD14CD2CD247CGACHI3L1CLEC7ACPCSCSF2CSN1S1CSN1S2**CSN2CSN3CSRP3CTLA4CXCR2CYM**CYP11A1CYP19A1CYP1A1CYP21**DAZ1DDX3YDEFB@**DGAT1DHX36EIF1ADERO1LESR1ESR2F11FABP3FAM13A1**FBXL6FCGRTFGF1FGF2FN1FOXD3FSHBFSHRFSTG6PDGAPDHGATA4GCNT3GDF9GGT1GH1GHRGHRHGHRHRGHRLGJA1GNL3LGNLYGNRH1GNRH2GNRHRGNRHR2GOT1GPAA1GPR33GYG1H2BHAMPHAS2HBA1HBBHERC3HEXAHK1HPHPS3HSF1HSPA1AIFN@**IFNGIGF1IGF1RIGF2IGF2RIGFBP2IGFBP3IGFBP4IGFBP5IGHG3IL10IL10RAIL12AIL12BIL13IL15IL18IL1AIL1BIL2IL2RGIL3IL4IL4RIL5IL6IL6RIL8INHAINSRISG15ITGB1ITGB2KCNMA1KDRKITKRT14LALBALAPLBPLDHALEPLEPRLHBLHCGRLIFLIPELPOLTFLYZMAF1MAP2K1MEGF11MMEMOGAT2MPLMPOMSTNMX1MX2MYCMYF5MYF6MYH1MYOD1MYOGNANOGNCAM1NLRP5NOS2NRAMP1OLR1ORM1OVGP1OXTPAEPPAG1PAG2**PAPOLAPAPPAPDCD1PDHBPFKMPGRPKD2PKM2PLOD2PLS1PLZFPOU1F1POU5F1PPARGPRDX1PRKAG3PRLPRLRPRNPPROS1PRSS7PTGESPTGFRPTGS2PXMP4REXO1RN18S1RN28S1RNASE1RNF13RPSASAA@SCDSDHASELTSERPINA1SERPINA14**SFTPDSLAMF1SLC11A1SLC11A2SLC24A1SLC26A2SLC2A1SLC5A4SLC5A5SLC5A8SLPISMOC1SOX2SPP1SRYSSTSTARSTAT3STAT5ATAP**TEKTFDP2THPOTIE1TLR1TLR10TLR2TLR3TLR4TLR5TLR6TLR7TLR8TLR9TNFTNP1TNP2TSHBTSPY**TUBB3TYROBPU2AF1UACAUBA52USP25UTYVEGFAVIMYWHAZZFXZFY
Genes (247): LDHA, H2BC21, IGF2R, MOGAT2, IL4R, CXCL8, TLR6, IL15, PPARG, MME, SFTPD, HAS2, TNF, GYG1, FGF2, FCGRT, SLC5A5, IL3, IL2, SELENOT, ART4, IGFBP4, FOXD3, CAPN2, LIF, ORM1, HK1, BPI, GCNT3, LALBA, NANOG, PAEP, EIF1AD, HSPA1A, IGF1R, IGFBP2, TMPRSS15, ITGB2, GNRHR, IL1A, IL6R, ACTB, SLC2A1, ABCG2, ZFY, CYP11A1, YWHAZ, IL2RG, CGA, IFNG, BTN1A1, CTLA4, TIE1, CSRP3, CAST, RNASE1, SCD, GNL3L, ISG15, LTF, IGF1, BMP15, CSF2, REXO1, KCNMA1, FBXL6, POU5F1, MPL, GHRH, FST, IGFBP3, PKD2, KDR, ESR2, TFDP2, KRT14, POU1F1, STAT3, CSN1S1, PTGES, SOX2, MYF6, HPS3, AMELX, GATA4, PTGFR, FSHR, DDX3Y, TNP1, CD2, SLC11A1, SMOC1, LEP, NOS2, SLC5A4, VIM, CP, LYZ, HERC3, UACA, CHI3L1, ZBTB16, OXT, CAPN1, IL12B, MX2, PAPPA, CD14, TSHB, ANGPT1, TLR5, TEK, TLR7, UTY, UBA52, PDHB, HAMP, STAT5A, ERO1A, DGAT1, TLR3, CATSPER1, GHR, HBA1, HBB, SST, GHRL, IL13, GNRH2, ITGB1, THPO, CSN2, MAP2K1, IL4, HEXA, PGR, GPAA1, DAZ1, ANGPT2, TLR2, SDHA, PFKM, CYP1A1, TNP2, IL10RA, HP, CXCR2, ACTA2, CYP19A1, ZFX, MYF5, CSN3, TLR10, LEPR, SRY, IL18, PLS1, IL10, PAPOLA, KIT, PTGS2, TLR4, CD247, INSR, GNRH1, SERPINA1, RPSA, LIPE, OVGP1, GDF9, FSHB, AKR1C4, MAF1, TLR9, MEGF11, PXMP4, TYROBP, F11, SLC24A1, GPR33, MYC, PLOD2, NLRP5, IL5, TLR8, MYOG, ACTC1, GGT1, IL1B, IL6, FN1, BOP1, LBP, FABP3, PRKAG3, TUBB3, IGF2, G6PD, CLEC7A, AMELY, PDCD1, HSF1, SPP1, RNF13, PKM, MX1, PAG1, PRNP, MYOD1, PRL, GNLY, GAPDH, GHRHR, MYH1, LPO, CCT8, PRDX1, PROS1, TLR1, GOT1, MSTN, OLR1, SLPI, CCNB2, GH1, IL12A, SLC26A2, U2AF1, LHCGR, GJA1, SLAMF1, VEGFA, INHA, MPO, PRLR, CS, CCL3, SLC5A8, SLC11A2, LHB, FGF1, IGFBP5, ESR1, USP25, NCAM1, DHX36, STAR
